Paper: PMC7671925
Source: Rummagene, which extracts columns of genes from supplementary tables. Genes are given as human symbols even where the study used another organism, and not in the table's order.

Column: main.nxml--Serial_number; main.nxml--Unnamed_0
Caption: DM3, …DMn. Table 6 illustrates the weights of criteria provided by decision makers and **Table 7**  Rating of alternatives by Decision maker 1 (DM1)MMHHMLVHLVL
Genes (8): C12orf57, C2, C3, C4A, C5, C6, C7, C9
